Gene lists read by software from the paper's tables and supplementary files (Rummagene). Names were converted to human gene symbols, whatever the organism studied; row order is not kept.

Genes (16): KCNJ16, ARHGEF12, PAQR5, TSNAXIP1, KANTR, TM7SF3, NAPG, DET1, SLC25A46, CEP44, NEK11, PARN, NCALD, ZNF217, IMPA1, INTU
Column: main.nxml-Table_2-Gene

Genes (2013): ADAM8, CD48, GNGT2, IARS2, GOLM1, ARHGAP45, STK38L, BIRC3, ANKRD36B, TMEM44, MAP3K6, RHOH, TMEM79, ZDHHC14, FGF2, GNA14, DOCK11, SCIN, LRRN4CL, ZNF608, PHF1, FNBP1, AJUBA, TMSB15B, DNAJC18, IL2RG, PPP5C, UCK2, KHNYN, IKBIP, NIPAL2, PTPRCAP, ASRGL1, IL4I1, SFMBT2, LPXN, RBP1, RALGAPA2, EEF2K, CFAP221, TCF4, PYGB, PYY, PARM1, GNG2, HDGFL3, CORO1C, TNFRSF11B, CRYBG3, WDR45B, POPDC1, RGL4, ENPP2, FKBP5, DLGAP1, LHFPL3, TBX3, IDO2, CEACAM21, LSS, PTMA, TOX3, PRF1, IQANK1, ACAD9, ZNF853, FBXO10, LUZP1, MAPRE2, PLSCR1, ASPN, ARMC9, RAPGEFL1, PPP2R3A, PPM1M, PLXDC2, EFEMP1, PRRT2, KIFC3, IGFBP4, DCHS1, AKAP5, PPARG, TTLL1, RAB25, MSRB3, PTPN1, FAAH2, PGM2L1, SLC9A7, RAB17, CYP4F11, LRRN1, NBL1, CRLF1, GK5, GRB2, MMP17, SLC5A3, PKP3, SMPDL3B, SLC35G2, LONRF2, ACOX2, KHDRBS3, TUBB3, LCK, SMAD9, CRMP1, GORASP1, CCDC85A, SH3GLB2, ST6GAL2, RCAN1, NRXN1, PTPN22, SIGLEC7, GLIPR1, SCGB1D4, GIMAP8, IGFBP7, FAXDC2, ZNF620, TRMT5, SPOCK1, LGR4, NAPSA, PHACTR2, ELP3, MVP, DPF3, MYO9A, ZNF521, TRIB1, TMEM196, RPS6KA4, SOCS3, ERRFI1, MEX3B, NREP, KANK1, STBD1, NRDC, PTPRC, PPP2R1B, CACTIN, SPINT2, SLCO3A1, GZMH, BACH2, KLRF2, KRT17, ADRB2, GALNT14, LPAR3, CNN2, NCK2, PRKX, LUM, RAC3, RUNDC1, IKZF3, TM4SF18, RHPN2, BMPER, SERTM2, EID1, FRZB, DNAJB5, KITLG, CILP, DCBLD1, TYROBP, GIMAP1, HSDL2, ACSS2, GPR137B, GSTP1, ABCA9, COL6A1, CHPF, ZNF669, ANGPT2, ZMYND19, RSAD1, CDC25A, MICAL2, IL18, USP47, IRX5, CNN1, DUSP10, DOK2, ETV5, RASGRF1, SNAP47, KLHL42, LRRC8A, GPC3, ATL3, DPH1, GPR82, PHETA1, RANBP17, CCDC50, ITPRIP, FUT2, VPS4A, RNF11, STMN2, CSGALNACT2, TIMP2, ZNF683, SHISA3, DRAXIN, APOE, MPZL3, CEBPA, ZNF713, ANKRD50, RGS6, KANSL1L, TNFRSF1B, GPX3, IPO8, ENG, CRACD, CA11, TSHZ2, SMARCD2, FASLG, CUX1, ZNF219, NID2, FAM13A, RCBTB2, FJX1, MMP11, LAPTM5, PTK2B, PLA1A, REV3L, MYO1E, DHRS13, LONRF3, PLCXD2, EDA, SSR1, CDK14, NCALD, PSAT1, CLSTN2, FYB2, CHODL, ALG6, GAB2, LPIN2, TNFSF15, C11orf96, TWF2, FRMD4B, PCDHB3, RETSAT, ANKRD36, FAM110C, ZNF782, SLC10A6, LGI2, SH2B3, P4HA3, DACT3, LAMA2, NPC2, IGFBP6, TESC, PLAC9, STK17A, CCDC88C, ADPRH, ARHGAP20, NES, BTBD6, RND2, JHY, CAB39, EIF2B4, AFAP1, ELN, EEF1AKMT3, TMIGD2, PPM1B, SIGLEC10, LBH, EMILIN3, CFD, C9orf72, NLGN1, B3GAT3, PERP, FKBP4, WDR86, NONO, TBL1X, ABHD17B, PBXIP1, RCSD1, ZNF22, ZNF787, EN2, TSKU, RNF130, PAG1, RBFOX2, NR4A1, PPP1R26, MPZL2, CARD11, ZNF600, NINL, SAMD11, ARSL, SLC25A10, COL4A6, MT1E, D2HGDH, CFL2, PFKP, DTNA, AP1S3, KHDC4, AFAP1L2, SHLD2, NFATC2, FSD1L, UBASH3A, OLFML1, ISYNA1, DMKN, H1-4, BAMBI, STXBP5, ATP7B, PHKA2, EPYC, GPSM1, RELL1, TRAF1, VPS33B, TRIM65, CARD16, LCP2, FST, B3GNT2, SGPP2, ITGAV, P2RY13, ENDOG, ITGB2, CTBP2, CD53, ST3GAL4, SELPLG, MAGI2, PIK3AP1, CLDN7, TSPAN32, GOLIM4, H2BC8, MYH14, LCNL1, PMEPA1, PTTG1IP, CA4, ESR1, SLC30A1, PHLPP1, GGTA1, MS4A6A, SMARCD1, ANGPT1, MSANTD3, RHOB, ANKDD1A, PKIG, SEPTIN4, DES, ZNF525, KLHDC8B, TJP3, ACOT1, CCL3, ABCB1, OPLAH, MT1H, ETV1, MYL3, NIBAN2, RAB27A, PLCL2, INPP5E, TMEM156, CD96, EGLN2, ANOS1, LPIN3, PRKCH, CWH43, RIN2, ITM2A, C15orf62, PLAUR, COL4A5, TFAP2C, BIN2, CLDN23, CSF1R, RNF8, HOXA11, IFNGR2, TEDC1, BMP2, F13A1, GADD45G, TMEM215, ZC3HAV1, PRR15L, ANKRD22, OSBPL8, PRR5L, FGD3, SLC2A4RG, CCDC69, TBC1D24, ZNF135, JAM2, PHF8, GPR65, PHC2, TRMT9B, GJA1, VTN, APOL2, GIMAP4, SOX13, MT2A, FZD6, LIMD1, SGK1, ZBTB16, MBOAT1, ANKRD13B, URB1, IDH1, ENTPD3, WNT11, SLFN12L, IL10RA, HEG1, MOV10L1, NFKBIE, XPO6, MSMO1, BTNL9, TCEAL9, CCR5, CSRP1, ZBTB25, SST, HTRA1, AVPI1, PIR, ZNF92, PPP1R16B, CAMK1D, RUBCNL, ORM1, JAZF1, SAFB2, RGS18, TLE5, KCNMB2, IFNLR1, SH3BP5, THEMIS, JAKMIP2, CAV2, RCAN2, AKIP1, ELFN1, CRIP2, PIP4K2A, AKR1C1, IKZF1, PLEKHG3, TMEM184A, GABARAP, DACT1, CYTIP, SNX18, UBXN2B, DGKA, DOCK8, PTGIR, ASB8, AGPAT2, HEPH, C1orf115, PCDHB8, C1orf162, CLTRN, ZNF552, SOD3, TAX1BP3, ARHGAP10, TWIST1, SERPINF1, KRT8, PCDHB7, SMCO4, FMNL3, PKD1L2, MDFI, IGSF6, MYL11, MXRA8, MYO19, PXDN, PCYT2, SYCE3, PLEKHH3, ZSWIM4, CBS, CD74, EFHD1, BRINP1, BTN2A2, PBRM1, CRY1, PSD3, GZMM, CTXN1, RBM4B, LIPH, CBR3, PRKAG2, ADAM28, LYN, TSPAN6, XCL2, PALLD, CAPN13, TMEM248, LPIN1, CRYGN, GPRC5B, PLCXD3, ADAM19, PLAGL1, CREM, CPXM1, AK3, RAB23, TLE2, ASMTL, HCST, CSF3R, C19orf33, LOX, BEX4, GFI1, PRSS23, RPS6KA5, CDK1, INPP5F, SLC29A2, TRAF3IP3, SLC25A19, KCNK1, MAGED2, EPHB2, ENTPD1, COQ8A, TRIM2, ZSCAN9, KCNK4, CNTN4, FILIP1L, AK7, METAP1D, FAM76A, ASS1, ENTPD8, MAP3K5, TCEAL7, TFPI, PVRIG, NKG7, STK4, IP6K3, DSEL, NCR3, PYHIN1, ZNF750, NCOA7, FNDC3A, MME, PRKCD, CHST1, CRIP1, AFMID, ADAMTS2, NINJ1, GPR141, ZFP30, NTRK2, CLIP2, SNX9, SLC26A2, SPSB1, AMZ1, ITGB8, GLUL, CCRL2, PHYHD1, ARHGAP28, BEX2, GRAP2, SSH3, HOXD10, REN, PIGR, ATP6V1C2, ELK3, ABI3, GPR132, HTR2B, IL32, NCAM1, CACNB3, LRRFIP2, MLIP, VDR, CAMSAP1, PDZRN3, BATF, MSRA, ABCB9, TMC8, AMOTL1, TNFRSF21, FHOD3, KCTD3, UBTD1, CPM, UBE2G2, SPIN2B, ASB2, OGDHL, KCNK13, MAML3, FCGR1A, BCAT2, LARGE2, PAX2, USP53, ARNT2, ADGRE5, XCL1, NECTIN2, PKP2, AGAP2, FCGR2A, MMRN1, WWC1, ISM1, CCNI, CARD8, FBXW7, RARG, ITGA6, SCFD2, BCL2, TXK, APP, RPS6KA3, GLIPR2, CXCL16, GDE1, ZNF28, ASPHD2, MYC, LRRK2, MXRA7, PCDHB9, MS4A4A, ABCD3, CDKN2A, HSD17B14, OLFML2B, CTSS, E2F3, BEND5, ARRB2, ARMCX1, CXCL13, GPR171, BMX, COL12A1, MFAP2, PIERCE2, GCNT4, RGS20, ADIRF, F2RL3, BORCS8-MEF2B, STK17B, KLRC4-KLRK1, RPF2, C11orf21, HAVCR2, BCAS3, GSR, P2RY10, LFNG, CD38, TMEM62, DBN1, C1QTNF5, CDKAL1, PITRM1, SGIP1, MAGEF1, ZSCAN2, KIAA1614, WDR5, IL1B, CAV1, CKLF-CMTM1, NEFH, FOXQ1, RTP4, TUBGCP5, CEBPB, RGS1, ADAT2, WDR47, IL20RA, VPS72, EZR, PLAU, NPR3, PARVG, DGKB, ANAPC4, ARHGAP30, ABCF3, CD300LF, KCNQ3, CDO1, HERPUD2, ZNF69, WTIP, NTRK3, AJAP1, MLLT10, PRSS8, LSP1, KIAA1210, FRY, ECM2, SLC12A7, USP6NL, ZDHHC12, YWHAQ, TADA3, ITPKB, JAM3, ELOVL1, LAMB1, ASTN2, FCGR3A, OLFML2A, GPT2, TNNC2, HOXA10, ELOF1, RASL11B, GDPD3, TNNT3, NMUR1, FBXO31, CORO1A, MFNG, DSE, CDH24, SIX4, DNAJC28, MCTP2, TLCD4, PKD2, GASK1A, SKIL, GCNT3, RAP1B, MLKL, XYLT1, EPS15, SIAE, LYSMD2, APOL1, NRIP3, ENPP5, SNN, DIPK1A, EPHA3, TNFRSF19, DAXX, PLEK2, RHOBTB1, DNAJB6, TMED8, C5, CNTNAP1, CD200, H2AC8, PIP5K1C, SEMA4D, UNC5CL, TEAD2, SEPTIN1, MT1M, SORL1, SEMA4A, ZCCHC18, EZH1, FPR1, INSYN1, RAB38, PPP1R15A, PTH1R, VTCN1, BACH1, TMTC2, F11R, EPHX4, SAMD3, RHBDD3, PDE4B, PLCL1, STK3, CTNNA2, HSH2D, KCNH2, ENPP4, CEP70, SRPK2, DCAF6, C16orf54, TEX2, KCTD2, OASL, PCOLCE2, TBC1D14, GZMB, TGFBR1, RDH10, ACSF2, RTKN, KLHL23, TRMO, CMC1, PTPRN2, FIZ1, ST6GALNAC2, GNA13, ESRP1, MTSS2, PCDHB11, NT5DC3, STARD3, TLR7, ZNF48, PDE10A, MC1R, CST4, SLC25A27, PCDHB2, PHLDB1, CD2, TPM4, TMEM101, LPCAT3, RNASEL, AHNAK, TCN2, PDGFD, TESPA1, ZCCHC14, CLMB, RAB33A, CX3CR1, SOX5, BCL2L11, NKAIN1, OPRK1, RAB11FIP4, CYTH4, GDF7, DPEP2, TSPAN7, CAMSAP3, FGD6, SMIM3, MOGAT1, MEIS3, PARD6G, NOX4, FXYD3, CHSY3, ALKAL2, CARMIL1, KLHL6, SCRIB, FAM43A, DHRSX, LAMA4, TUBB, FBXO42, FAN1, B3GALT5, DSG2, KLF9, HOPX, ZCCHC12, MCFD2, CATSPER1, CLDN3, CYP24A1, SHISAL1, APOM, GPSM3, SARAF, SDE2, SMOC1, NMB, HDAC11, MRAS, PROX1, ESRP2, GPR183, MAP4K1, HYAL2, FGR, OLFM2, GRM7, KCNJ16, GAS1, CCDC141, PLEK, SECISBP2L, ANGPTL1, ZNF668, INHBA, PGAP1, APH1B, UPP1, TSPYL4, ZBED1, MEX3A, LRRC49, CLNK, ERG, CDR2, IGF1R, CYSLTR2, POLG2, NOM1, POU5F1B, CTH, ITGB3, TBCCD1, TBC1D10C, CEBPG, MB21D2, SRGN, APOBR, TOP1MT, MOCOS, MMP14, MMP24, DIS3L, SH3RF2, PLPP5, TFE3, ANKRD44, ST8SIA4, ASAP2, DNAJC15, ZBP1, SUGP2, HCLS1, CERK, PTGS1, COX10, CELF2, ZFPM2, TAP2, PIM1, KHDRBS1, TOMM34, RBMS2, CD14, DEPDC7, ING1, MYO1G, DOCK4, PTGDS, HOXD11, TNFAIP6, CALD1, RIMS2, TNFRSF10A, DGCR6, CYB5B, SEMA3E, PTGR1, TGIF2, CLTB, CBL, MAF, SP140, NIBAN1, PLPP3, MGP, IGFBP5, GSPT2, TAF4B, BLOC1S6, CALHM5, IFT56, TMEM170B, MLPH, RASSF5, PFKFB2, SLAMF6, BFSP1, SLA2, VAT1L, MAGED4, ITK, APOC1, CMTM1, ANXA2, PHF19, ARHGAP5, HSPA1B, TIMP4, MIGA2, ACACA, WIPF1, SLF2, ANG, PCDHGB6, KLHL5, ACY3, GXYLT1, LAT2, TARBP1, LPAR2, C21orf91, ANKRD35, LTC4S, SLC5A1, CRISPLD2, ARHGDIB, CCL4, EVA1C, IZUMO4, HOMER3, LRRC70, SEPHS1, MRI1, DHPS, CYFIP2, RBM17, TLE3, PDGFRL, SLC30A2, GATM, LRIG1, GABRQ, RAI14, KLRC1, ZNRF3, ALDH6A1, APOBEC3G, USP30, SMO, AMD1, CYB5A, PCDHB16, ANKRD33B, MMP1, CD86, KLRD1, LRCH2, APMAP, SYNRG, SLAIN1, SMARCE1, MANEAL, HMGCR, ASL, VIPR2, PARP8, GPR18, GARNL3, PPP1CB, GNA12, SMG6, PLCB3, SHTN1, TAF1D, SVBP, NUDT16, UBE2D2, EIF4G2, PSAP, LEFTY2, SHROOM3, FBF1, ZBTB2, ALCAM, DLG5, TSEN2, DTHD1, RAB31, MSI1, ANTXR1, KDM7A, FAM78A, TLN2, PDE6B, PARPBP, ZFTRAF1, PLA2G10, IGF1, CDH2, RAB3IL1, CPZ, ITM2B, TTC27, INSIG2, ISCU, RAB8B, GDPD1, COL16A1, TMEM71, PDZD2, ALDH1A3, RNASET2, ZNF888, MUC1, TLR10, XYLB, ICA1, PHTF2, STUM, ZHX3, PIK3CD, CPVL, INPP5D, RHOU, SLC13A3, ITGA11, HLX, SETDB1, ITGB5, BIK, STX11, ODAM, TMEM98, FXYD2, ERAP2, LITAF, TMEM132C, RXFP1, LRPPRC, S1PR1, ACAA2, KIR2DL1, TTN, MDFIC, C1QA, STARD5, CNN3, C3AR1, SCGB1D2, TMEM158, EGR2, AXL, PRAG1, CD300A, MARCKSL1, CD276, ICAM1, GNS, ANAPC1, RAD54B, SYK, CCL28, PDZK1IP1, ABL1, LIMD2, USP8, STIM1, FCER1G, EPB41, TCP11L1, FAH, BSPRY, ZDHHC23, HPCAL1, SLC45A3, CBX1, LST1, KDR, GPR176, CTSB, GALNT4, HILPDA, CAD, LDLRAD3, HES1, AKR1C2, CD3E, STAP1, PLLP, LIMCH1, CCDC3, TSPYL5, ITGAD, SNCA, CAMSAP2, EVI2A, NAA20, ABCC8, GCAT, TREM1, MACROD1, DCXR, CHN2, RSPO3, SOX4, RAB37, ANXA2R, LETM1, PRDM1, AZGP1, CCN3, PPP1R35, KLF10, TPGS2, GIMAP5, MAPKAP1, PECAM1, ACE, CMTM3, GIMAP2, TRPV2, GPM6A, MT1F, DEF6, C9orf152, TSPAN9, SNAI2, COTL1, TTC39B, SLC36A4, KYAT1, PIK3R5, ZNF423, KCTD10, CWC22, RTF1, STON1, ZBTB44, LARP6, GCNT2, DCN, TTYH3, STAMBPL1, RELB, CES4A, RGS3, FZD4, PACRGL, LZTR1, GFPT2, KLHL12, FCMR, TTC3, TMSB15A, WNT6, SCGB2A1, BMPR2, JMJD1C, MT1G, SEC14L6, THEM4, PLEKHF2, CCL8, NEK6, PTPRE, CADM4, SLAMF7, STC1, UCKL1, RIC8B, SLC27A2, PPP1R18, HVCN1, WAS, LRP12, PCDHB12, PENK, ZNF185, IRF2BP2, G0S2, TXNDC5, CKLF, SPOCK2, KLRK1, DOK5, ANXA3, SCGB2A2, ATL1, DTWD1, NOD2, ABTB2, STK25, CDK2AP2, F3, SLC22A3, CAB39L, FNDC10, IFT38, MIOS, WNT9A, CPT1A, FREM1, ENC1, UAP1, FZD9, WDR19, ZNF586, FCGRT, ERO1B, MKRN2OS, KRT19, CEP41, TUBGCP4, PIM2, SEPTIN6, VGLL4, PIK3CG, GJB1, GAB3, RAMP3, CALU, SIPA1, TC2N, NPM2, IRAK2, ITGB6, SEMA7A, RAB34, KLRB1, NCR1, HOMER1, PLD1, SETD7, ADORA1, HOXB6, RNF14, CCL5, TMEM120A, LRRC8E, MAFB, TMEM91, SLAMF8, DNAJC13, TPST1, GNLY, CPNE1, CAPZB, ZNF589, ADAMTS8, NLRC3, MEDAG, SLC39A14, FHL2, PBLD, IQCJ-SCHIP1, PDPN, ALDH1A2, IL17D, HES6, CRTAM, BCL6, CHEK2, MS4A7, RASGRP2, GSG1L, TRIM59, CHRNA10, YPEL1, CD244, RAB29, SERINC5, FSIP1, CD7, PDLIM3, ABCB6, TMEM132B, ALDH1A1, FGFR1, ABCA6, EIF4A2, CLEC3B, RAP2C, UGT2B7, USP46, BST2, IRF6, PLEKHA4, GCLM, GPM6B, BAG2, TTBK2, PMAIP1, GNG12, PBX3, FLI1, PORCN, KCNK3, RIOX2, SCML4, GRIA1, KLF15, GMFG, MMP28, MRPL2, LLGL2, IL12RB1, ARHGAP25, TENT5C, SCML1, CCN2, PITPNM3, C1orf198, IDUA, ZNF641, ZNF189, MUC20, FRRS1, GLO1, SLC26A7, SCNN1A, GMPR, PTHLH, GCNT1, MAGEH1, USP31, C7, ATF3, TNS1, CD52, SLC29A4, QSER1, CCAR1, KLRF1, MRPS6, KLRC2, ADAMTS17, TESMIN, KCNG3, SLC25A43, SHF, CREB5, H2AZ2, TNFRSF18, AOAH, MYH10, SAMTOR, CEP44, ZFP69B, STAT6, MARCHF1, HECTD1, FAM168B, MSANTD3-TMEFF1, DUSP2, COL8A1, ZFYVE9, CTAGE4, MCC, SHISA6, DSC2, ADGRF4, PHYHIP, ERMARD, SUSD6, KRT86, MT1X, LAMP3, IDS, DHCR24, ZBTB38, AMY1B, TUBB2B, ACVRL1, RBFA, CTHRC1, CDKN1C, APOBEC3H, GOLM2, CLEC2B, HTR2A, RGS7BP, GPR174, BMP1, LENG9, DIPK1C, ANO10, FAM89B, PHLDB2, CTSC, KCNIP3, GAS7, S100A14, ALDH8A1, RNF24, ATP2A3, MST1R, ARHGEF6, CLMP, CISH, RBBP4, DOLPP1, SASH3, PLK3, PDE4C, AKAP19, ZAP70, IL1R2, C1QTNF6, CACNA1D, SLC60A1, ADGRG3, SMTN, LGALS1, NUP85, DIXDC1, EML1, IFNAR2, ARID5A, TACSTD2, GASK1B, DPYSL3, KIR3DL1, TEX101, POC1B-GALNT4, RNF122, PANX1, SLC12A8, TSC22D4, DIO2, RECK, PRKG1, FUBP1, OVOL2, CDHR1, GIMAP1-GIMAP5, BDH2, STAT4, SYT11, APOC2, TXNDC15, CHST15, CYBA, BMERB1, TMEM35A, ZNF611, RNF144A, HOXD8, CCDC92, HSD17B2, MAP3K7CL, LEPROTL1, GAL, GPC2, ZNF281, TUBA1A, NR2C1, ABHD11, NOL4L, FAIM, FLRT3, METTL9, MEST, SLC6A16, ORC5, GPR157, ATOH8, EFHC2, CAMK4, PLEKHO1, F10, STXBP2, TOX, SSR2, INTU, FBLN5, ECE1, PLEKHA5, BICC1, TAF6L, PRLR, DBT, USP28, RBKS, BST1, N4BP2, MAP3K4, EVA1B, CNTN1, SLC46A3, PCNT, PCSK1N, GBP5, GAN, SPHK1, LTBP2, ZNF675, ZNF3, FMOD, MATK, EPAS1, MAGIX, CD69, TYSND1, C1QTNF1, SNX8, CHSY1, LRRC15, CST7, LGALS9, ADAM12, NEBL, CDKN2B, ANKRD23, ARHGAP24, PPP1R21, GZMA, LXN, CFAP20DC, PICALM, SLC43A1, ZFTA, SNX32, SLC2A8, ATP8B4, TMEM39B, SHROOM2, GNG4, ENTPD5, CHPF2, ST3GAL2, TNFRSF4, SH2D1B, ZNF704, PTGIS, MAP3K12, SLITRK6, HECW1, CBLC, TRAFD1, ST3GAL6, MMP19, NAB2, ARRDC1, VOPP1, SOCS1, ST3GAL5, BBLN, LPL, GALT, IL16, RASAL3, EMB, CEMIP, MMP2, TBC1D9B, SLC39A6, HS3ST3B1, CCDC71L, BCAP29, KIFC2, ALDH2, RORA, NCKAP1L, CCNE1, F2R, KCND3, KAT2A, CYS1, RBM15B, COX6A2, NADK, ADIPOR1, TAGAP, ITGB7, SYNE1, ADAMTS5, RASSF8, ZNF660, PHACTR3, JMY, GNL1, IL27RA, TSPAN33, P4HA1, MYCBPAP, PIGG, RHOF, SMOX, TLCD2, CD44, BRF1, S1PR4, TLNRD1, ATP8A2, MDK, ABLIM1, PLA2G4F, CKB, TULP3, NXPH3, COBL, DCPH1, EOMES, LYPD1, SCPEP1, EVI2B, CETP, SPTLC2, CAMK2D, RBMXL1, TPD52L1, CCDC80, JAKMIP1, TNFSF13, HIPK2, MMP10, FLYWCH1, SESN3, ATG16L1, ITGAL, CLASP2, PPP1R2, DIPK1B, CGREF1, TSC22D1, HSPB7, HLA-DPA1, PMM1, INAFM1, RGS9, SDCBP2, EBF1, ASB1, SNRK, SRPX, TMEM106C, PCDHB10, PROM1, POC1B, AK4, CCDC148, CIB2, ZNF267, SIGLEC9, ISLR, SYTL5, WBP1L, TOB1, ARFIP2, SYBU, PLAT, PLEKHA8, DNM1L, ORM2, PAPSS1, LRRC3B, RBMS1, ADAMTS4, CD247, SLCO2B1, MCRIP1, PLCH2, SERPINE2, ACVR1, CYP4B1, SERPINF2, CLEC12A, ZNF286A, LRRC8C, RGS11, C1QTNF3, TLR4, AMY1A, C2orf68, ADAMTS15, IGFBP3, GIMAP7, HS3ST3A1, TRMT44, GIMAP6, CUL1, MFAP4, CCDC198, SLA, TEC, PDK4, LAT, MEX3C, TRPM4, CDCA7, GALNT15, MTUS1, ANAPC5, STX19, GEM, CCDC102B, DST, TEAD3, MED7, CCR1, IRS1, FYB1, CCN1, RBBP6, POLE, MEGF10, DPYSL4, SYDE2, FGD5, FSCN1, GLUD2, MMP7, LRRC1, FERMT2, DRAM1, ANKRD36C, MSI2, AIF1, AKAP7, PDXK, TMEM154, SNX20, RASSF10, FAHD1, CTSV, UBASH3B, RBM4, KIR2DL4, IRAG2, IGF2, NRBP2, CDH11, NFAM1, KCND2, EML2, ARHGAP9, GTSF1, ROM1, LMO2, PYGM, RASGRP1, ISG20, SULF2, TFCP2L1, LPCAT2, GPR153, ZNF783, SDK1, SFT2D1, MTCL1, CHP2, HGD, CYLD, ARMH4, TM6SF1, TMT1A, UNG, LY86, HROB, FLRT2, AKT3, ARHGAP4, TENT5A, ZDBF2, TLE1, PRKACB, TMC6, POU5F1, FNDC3B, PRL, HS6ST1, QTGAL, PACSIN2, TPP1, TKT, MGST2, SELENOO, ERBB2, AGBL3, RND3, UBE2R2, STX18, LETMD1, CSDC2, ADORA2B, KIR2DL3, TMEM229B, GZMK, TIPE2, PAMR1, SUN1, FOXO3B, SAMSN1, HTRA3, ITPR1, AIF1L, RTL6, PDLIM4, B3GALNT2, PDZK1, KPTN, SCARB1, RAB15, GK, ETS1, TTC38, LNPK, ABAT, CLDN4, MOAP1, KCNIP1, FCRL6, MYO1B, ATR, ARSG, SRPX2, BBOF1, NOMO3, KLRC3, CTNNA3, BICDL2, THBS4, HERC1, NNAT, OXCT1, ACAP1, IPCEF1, KRT81, MCCC1, EPB41L5, ACKR3, CNKSR2, SLC7A7, NRP1, PEMT, BLCAP, DIAPH2, MTHFR, SH2D2A, SEMA6C, CHD1L, ADAM15, VEZF1, SLC38A6, CCNJL, CD37, HOMER2, CEP135, SUGCT, MYO5A, IL13RA2, KIR2DS4, ADAMTS7, ALDH3B2, TLCD1, CD226, SHH, EPB41L4B, PDE7A, PTGDR, HSPA13, THBS1, NADSYN1, MAPK7
Column: mmc2.xlsx-Sheet1-Unnamed_21

Genes (1547): SYNRG, FXR1, CYFIP2, TAFA5, BCAT2, ZNF521, CCNI, TBC1D24, RELL1, NPR3, GCLM, TLR7, NNAT, IFNGR2, IGF1, TNFRSF21, ST3GAL2, SLITRK6, BCL6, C11orf21, PLCXD3, ZNF219, CCL28, RAI14, CHP2, DEF6, PIGZ, LPAR3, PRSS23, NREP, MTNAP1, PARP8, AMZ1, MCFD2, GSN, CD7, TFPI, CBS, CD36, COL16A1, TAX1BP3, CSDC2, SPINT2, CCN3, MT1F, DNAJB6, ZNF48, HSD17B2, DAZAP1, LBH, PSAP, CD247, CTSV, PTPN1, HELZ, ZSWIM4, RERE, RASL11B, YWHAQ, ENPP5, KLF15, KCTD10, TENT5C, ZNF518A, FBLN5, WTIP, TLCD2, PFKFB2, SLC39A14, IRF6, WNT9A, SLC8A1, PHF10, BSPRY, KCNK1, GLE1, CD2, PHETA1, IRF2BP2, PLPP5, CAV2, GOLIM4, CIB2, PLPP3, SPHK1, SESN3, GNG12, TRAFD1, EPHB2, SRPX2, DLGAP1, ATP1A1, CYTIP, ELOVL1, TRIM59, GATM, PMM1, HDGFL3, TSKU, MTLN, RPL23A, LSS, PNKP, PIK3CD, PTPRC, INSYN1, MYH14, PBX1, VTN, LRRC15, TMSB15A, DHCR24, SLF2, PLEKHG3, CCDC50, HTRA1, ATP5MC3, PCSK1N, KIAA0319L, PDZRN3, SPTLC2, P4HA3, TRIM2, TTC3, PDZK1IP1, SLC39A6, IL2RG, TMEM35A, DSE, SLC46A3, PDE10A, EXTL3, OLFML2B, CTSS, GTF2H2, CCL5, CYP4B1, GPR174, INPP5F, STARD13, HOXA10, PSAT1, ZNF888, CADM4, PPFIA1, SCGB2A1, RNASET2, ZNF3, STAMBPL1, PIP4K2A, LACTB, CEP170, POLR2H, TCF4, PIR, FOXN3, ARHGAP45, CARD8, TRMT44, INHBA, TPM4, TRPV2, MXRA8, TNFSF13, VEZF1, S1PR4, ELK3, KRT81, PCDHGA6, SAMSN1, APOE, APOL1, NCKAP1L, MSI2, GIMAP1, SPAG9, EGLN2, ADGRE5, NBL1, ZNF596, MYO1B, MAF, CAPZB, EVA1B, ANOS1, MSRB3, EMILIN3, DSEL, CSNK1E, CD37, SMG6, UBR1, LGALS9, MYO1G, ITPKB, MAP3K7, TP53BP2, SLA, CLIP2, KCNK13, MOCOS, STAT2, LGI2, RASSF7, TWIST1, ATP8B4, NMB, WIPF1, RAB33A, SGK1, CAMK1D, TIMP4, C1S, HOMER1, CPM, ST3GAL5, PTGIS, MGLL, SNAP47, FJX1, DLG5, HMBOX1, ITGA6, FGFR1, MEIS3, IGFBP6, NPIPA7, MAML3, UNC5CL, MTHFR, ANGPT2, RBP1, PICALM, CTHRC1, TARBP1, TLE2, NRBP2, MGP, RPL35A, KLRB1, PMM2, APOL2, ABTB2, ENC1, TNS1, RGL4, TIMM23B, KLRK1, GRAMD2B, LFNG, MAGED2, CMC1, RORA, IPO8, CYB5B, KAZALD1, SNRK, ACY3, SAFB2, AIF1L, MUC1, ODAM, TXK, ACKR3, TENT5A, CCSER2, C19orf33, RBM15B, MARCKSL1, FNDC10, BICC1, USP45, MED13L, SVIL, RAPGEF1, SEC14L6, ADAM19, GALNT4, FN1, PCDHB2, SCARB2, SERINC5, PTGS1, DYNLL1, CLTB, KLHL6, IL13RA2, ST6GAL2, NPC2, RPS6, CCR5, ZFYVE16, ASL, DDR1, SH3GLB2, TIPE2, SDR39U1, SGIP1, KCTD17, TBX3, NTRK2, FAM78A, TAGAP, ANK3, SLC5A1, FAIM, NES, ADGRF5, CD14, BAG2, ROM1, EPHX4, ZNF600, XYLT1, PBX3, LTBP1, GADD45G, HECTD1, GHDC, ADAMTS8, IL17RD, EVI2A, BEX4, EIF4G2, ECE1, PHYHD1, SAMD3, CYTH4, TTC39C, PHLPP1, ANKRD13B, EMB, PKP2, ABHD11, MB21D2, SUMF2, MYC, CD200, MYO5A, ZNF683, RELB, PDK4, CLEC3B, ASRGL1, PLEK, CERK, C3AR1, RANBP17, MYO5B, UBASH3B, CHODL, LRRN1, PCNX1, SHISA6, USP25, DACT3, HSDL2, SRC, ALKBH2, RGS9, UBE2F, ANKRD35, JAZF1, PGM2L1, TMED8, RAB23, CRTAM, TMEM132A, OLFML2A, USP46, PLEK2, BMERB1, NR4A1, CRIP1, SPOCK1, MLPH, PLAUR, CRACD, RASSF10, CBLC, BACE2, AZGP1, TSC22D1, MFAP2, ARRB2, RBFOX2, DCBLD1, NMNAT1, GNLY, ADGRG1, ELFN1, NCOA7, MMP1, NMUR1, CD52, SECISBP2L, RNF122, ALDH1A1, SLC27A3, AK3, IKBIP, TLE1, FGD5, SLC12A8, FOXO3B, KIFC3, PMAIP1, ACE, SATB1, BMP2, SSR1, SHISAL1, TGFBR1, RNF130, CYP24A1, CACNB3, PDZD2, CLSTN1, RMP64, SLC6A6, TMC8, DDX5, CTXN1, VCAN, SLC30A2, ZNF766, GOLGA1, SEMA4D, CD38, NEDD4L, FYN, CAMSAP1, KLHL23, FRMD4B, CNKSR2, PROM1, SLC45A3, ZDHHC14, PAFAH1B3, HAVCR2, OGDH, LAMB1, EIF5, PRKX, GIMAP8, ZNF260, ECPAS, IGF1R, FIP1L1, CACFD1, FADS2, DHRSX, TREM1, MBOAT1, STK17B, HOXD10, PTGIR, SPSB1, VGLL4, ADAM12, CEP135, PTMA, PEX7, GRK6, JAM3, GDF7, PAG1, RASAL3, HOXD11, UQCC2, HES1, PLK3, TMEM167A, CYLD, PLLP, RIT1, TNFRSF19, LY86, SMO, MAGED4B, GAL, PDGFD, PFKM, P4HA1, RBFA, CDKN2B, ARHGDIB, GPR171, IGFBP4, ZBED1, EPYC, HLA-DPA1, MCC, LYN, ZDHHC12, NEBL, WNT11, ST3GAL4, DUSP10, SCIN, CSDE1, LRRFIP2, ACVRL1, SLAIN2, FAM13A, DHX57, LCP2, TRIOBP, KLRF2, ADAMTS4, MARCHF1, RSPO3, SMIM3, PTPRE, MPZL2, MMP11, RAMP3, PGAP1, HEG1, PALM2AKAP2, TNFRSF10A, APBB2, CCDC71L, SOX13, LENG9, TCF12, ZNF135, MRI1, FAXDC2, JAM2, KIR3DL1, EVI2B, S1PR1, AJAP1, CDK2AP2, STIM1, TMSB15B, TMEM170B, FGD3, INAFM1, CST4, TAF6L, FAM89B, NT5C2, UBE2D2, SP140, FPR1, DNAJC15, MACO1, ADAMTS15, BABAM2, BTBD3, TMEM161A, ZNF189, ITGB6, TMEM184A, POU5F1B, ANKRD39, GREB1, TSPAN6, NXPH3, GRIA1, PVRIG, ISM1, RHOBTB1, ADSS2, CKB, MATK, CDR2, SH2D2A, ANKRD50, ADAMTS17, IFT38, SDE2, SRGN, RPL12, TOP2B, C1QTNF5, RFX2, ABHD12, LITAF, AXL, FAM76A, CDK14, ANKRD36C, HVCN1, ITGB3, NLGN1, ABCB1, LRCH2, CTBP2, CHN2, TOB1, NLRC3, CTNNA2, RPF2, FZD9, PERP, ESR1, LPAR2, NR1H3, ANGPT1, MUC20, HERC1, ZC3HAV1, CAST, RAB3IP, SELPLG, BCL2, FAM110C, APOC1, FCGR1A, ADAMTS5, TMEM106C, PDGFRL, KCNG3, AHCY, MMP10, LRATD2, ZCCHC12, MTA3, TUBB3, ANKRD22, SLC5A3, SSH1, ARHGAP30, PTPRM, RGS3, TXNDC5, ABCC8, B3GALNT2, ENPP2, LPIN3, HS3ST3B1, SCARB1, STK4, RAB8B, MYO1E, HCST, MARCHF6, MTA1, DTWD1, ACAA2, F2R, PAPSS1, GNA12, SLFN5, TTYH3, MFAP4, ATRNL1, HOMER3, AKAP5, EEF2K, ANXA2R, DENND2D, LGR4, C1orf198, DOCK4, TEX2, DENND4B, SAMD9, MRPS25, TGIF2, SLC25A19, POLD2, STK25, RAD54B, BIN2, LTBP4, RSL24D1, NOD2, TMIGD2, F2RL3, ZNF660, MMP14, TMEM156, DOK2, TMC6, PITPNM3, GRHPR, MTSS2, APMAP, TULP3, ZNF641, EHD2, ABCA6, TMEM91, TNFRSF11B, AFF1, C7, MRPL2, PHF21A, CDO1, FMOD, MEST, CXCL16, PLAGL1, PIK3AP1, CD81, GABRP, PCDHB10, EFEMP1, RPL28, AIF1, SPECC1, IDS, PTK2B, GRAP2, MAP3K6, GK5, GNL1, AJUBA, RBMS1, PHF1, EFHD1, ACACA, ALDH8A1, ADAM28, CLSTN2, GALNT7, LTBR, CCT5, SCGB1D2, PPP2R3A, KIR2DL3, TLE3, TEAD3, SH2D1B, STC1, MAPK3, P2RY10, POC1B-GALNT4, TMEM71, SDHA, NRM, CASZ1, TMEM154, PLD1, DIXDC1, NME4, KRT86, EPS8L2, LEPROTL1, MMRN1, RGS18, GZMH, RCAN1, PHLDB2, DRC9, SERPINF1, TCN2, DOK5, RNF152, CNN2, UBE2R2, WDR13, PECAM1, PLEKHO1, ASB2, STAU2, CWC22, P2RY13, PLA2G10, DDHD1, FZD4, CARMIL1, RNF170, TADA3, CAMK2D, AMFR, ARNT2, EEF1A1, PUF60, MME, ANKRD44, RBM39, ZBTB16, FXYD2, PPM1M, CCR1, TCF3, CDH2, TSPYL5, MDFIC, CALD1, HSPG2, FNBP1, ACAP1, ANKRD36, TWF2, TMEM132C, MSRB2, CRISPLD2, TRMT9B, ARMH4, KCNMB2, LPCAT3, ARHGAP10, MAPKAP1, PARPBP, HIPK2, MEX3C, SERTM2, PPP1CB, TRAM1, CLEC2B, KIAA1671, PLAT, ERAP2, PLA1A, LRRC8E, SHROOM2, ITK, FGD6, ATRX, TBC1D10C, GIMAP5, TNFSF15, G0S2, CD48, UNG, PDLIM3, ADAM8, ADAMTS16, DUSP16, BLCAP, RAB2A, GOLM2, NCR1, VPS13D, ADAM15, TLCD1, CLEC4E, FSCN1, MXRA7, PTGDS, STX19, TAF1D, HNF1B, LPXN, KLF9, TMEM215, MEDAG, PPP1R35, AMY1A, ABCG2, LIMS1, CD300A, PDE4B, ATP8A2, MSANTD3, DST, CD44, ALCAM, PARVG, CRY1, ZWILCH, HEPH, NDUFS3, BST1, CD3E, ACSS2, ADAMTS7, ACP5, PRKCH, LIMD1, PPP1R18, BTBD6, TPM1, SOD3, LAMP3, PRLR, CNTN4, GPR153, TSC22D4, RTL6, PDXK, C1R, MANEAL, TNFRSF4, PLEKHA1, PSME2, PANX1, HOPX, RHOU, TFCP2L1, ENTPD1, PARM1, CFL2, HPCAL1, XCL2, ISCU, SYK, TBC1D23, ARSG, LTBP2, SASH3, RANBP10, ENDOG, CD53, MAT2A, GCNT3, CPZ, KHNYN, STXBP5, PBXIP1, LARP6, FLRT2, PLAU, ASB1, CYB5A, PTPRCAP, FREM1, CTSC, FLI1, XCL1, ING1, SEMA3E, FUT2, PCDHB16, C6orf89, ARHGAP24, GPR176, ST8SIA4, GALNT6, APOC2, FST, MAGEF1, IL10RA, AFAP1L2, ADGRG3, ESRP2, MEX3A, AGPAT2, MAN1C1, EBPL, EML1, ICAM3, RAB40B, RCSD1, ZNF69, IL12RB1, ALDH6A1, WDR86, TACSTD2, BMPR2, E2F3, ENTPD5, TXNRD1, MLLT10, MEX3B, FNDC3A, TPP1, EOMES, GPR157, TAF4B, LAPTM5, TMT1A, LSP1, TMPO, CORO1A, AMY1B, IL18, CYP27A1, GOLM1, CAB39L, RAB34, CCDC85A, KDR, ADORA2B, FAM110A, TLR4, ARHGAP28, ADAMTS2, IFNLR1, ARHGAP20, DCPH1, PRORP, TUBA1A, PTTG1IP, EPB41L3, DNAAF5, MAGEH1, MAP3K12, ZNF383, DRC8, COL4A5, LIMD2, PCDHB3, EBF1, GNA14, ARMC9, CAV1, NIBAN2, AGAP2, NECTIN2, S100A14, CHEK2, HSPA1B, PDLIM1, POU5F1, SEPHS1, BCL2L11, LRRC1, GJA1, MOV10L1, CEMIP, USP22, GLUD2, LEFTY2, SLC2A8, MAPRE2, C4A, BMP1, MMP7, NSMF, TMEM98, CLTRN, REV3L, BST2, INPP4B, IL11RA, EVL, CCL4, GZMM, BCAR3, POPDC1, F3, LXN, FYB2, GPR65, GMPR, PCDHB11, ST6GALNAC2, GPR137B, PTCH1, NAPSA, AKAP19, AP1S3, PXDN, COL6A2, ANKFY1, TOR1AIP2, GNG4, MT1E, TKT, ZNF254, SNX18, PKD2, TESC, MACF1, CAMSAP2, TSPAN7, MORF4L1, NCK2, CEP44, RAB31, ACOT1, NINJ1, MT1H, APOO, CLDN4, CREB3L2, FCGRT, ITGAL, BAMBI, FBXO10, FAM168B, RECK, RPL7A, FCGR2A, POC1B, RAPGEFL1, COPS8, SOX4, CCDC69, OPRK1, IGF2, PHACTR3, ZBTB2, PROSER2, SHTN1, HOXB6, CHSY1, NID2, STBD1, HTR2B, SNCA, CBX1, TRAF3IP3, ZDHHC3, ZNF525, OSBPL8, JMJD1C, GBP4, FRY, RBKS, ENPP3, BIRC2, SHISA3, VPS72, GCNT2, SNX20, ALDH1A3, F10, SLAMF6, CALU, PAM, PKIG, COMMD5, KRT7, LRP12, TOX, C15orf62, SHROOM3, KHDRBS1, RAB3IL1, SLC5A6, FCER1G, SMARCE1, HMGCR, PKP3, SEMA7A, CCDC80, COL6A3, ITPRIP, BCAS3, RXFP1, ANTXR1, LUZP1, RNF8, PLXND1, ASPN, CCRL2, SLC27A2, ADAMTS6, FAM43A, AKR1C1, PCOLCE2, ZHX3, SH2B3, NOX4, CYSLTR2, BACH1, HPS4, CENPV, KLRC1, SEMA6C, DIO2, ZAP70, KLRD1, DPYSL4, TSPAN9, HOMER2, GPR82, PLSCR1, GZMB, IL16, HOXA9, RETSAT, PTBP1, TNFRSF18, CLDN23, ARAP2, RAB37, ORM1, RPS6KA5, ZNF669, TMEM62, AFAP1, SYNE1, POLR2A, CASP7, DGCR6, ABLIM1, IL1R2, ATOH8, PRDM1, IL1B, BATF, APP, CA4, MT1G, PPP1R16B, FOLR1, GEM, ING5, MRPS6, SPIN1, APOBEC3H, PIK3CG, SERPINA5, TIMP2, COL12A1, PRAG1, ASAP1, FOXO3, PTK2, MAOA, HDAC2, JMY, SFMBT2, AUTS2, SSR2, SLC2A9, RASSF5, MMP24, GALNT14, LPCAT2, EPHA6, AKT2, CLDN7, FMNL3, COPB2, VOPP1, CELF2, TESMIN, HLX, KCND2, NPAS3, FAM149A, SLC10A6, TUBB2B, ABL1, DSC2, CD3D, GARNL3, FYB1, NAB2, SETD7, HTRA3, LUM, IGFBP3, GNG2, RBL2, PTGDR, TC2N, RHOJ, YPEL1, RTN2, ITGAE, RGS1, CD96, ENG, ORM2, UBTD1, CPVL, SERPINE2, AOPEP, FILIP1L, MAGIX, RASGRP1, GIMAP4, F13A1, CPT1A, TMEM196, RAC3, CKLF-CMTM1, ITM2A, GNS, RSAD1, MT1M, INPP4A, C1QTNF3, DNAJB5, SLC33A1, GPR183, MSANTD3-TMEFF1, SLFN13, SMPDL3B, TYSND1, COA6, LCNL1, BDH2, PIM2, TNFRSF1B, TLN2, FHL2, ALKAL2, AMD1, PCYT2, FRZB, LLGL2, PAMR1, C16orf54, AOAH, RNF144A, MPZL3, SUSD6, SSH3, CORO1C, CREM, OSR2, OTUD4, TPD52L1, RNASEL, USP8, IKZF1, MBTPS1, RHOB, C9orf152, ANXA2, BMPR1B, RPL15, KCNK3, CMTM3, USP31, GOLGA2, PYY, USP1, PLCL1, DIMT1, DCP1A, PLEKHA4, SCGB1D4, CELF1, STARD5, RAN, CATSPER1, IDO1, SRRM2, ZNF675, DHRS4L2, COX6A2, DCXR, TRIB1, LAT2, NKAIN1, NUDT16, CD244, GPT2, MMP2, RPL13, CARD16, H2BC8, GPX3, EPN2, MAFB, SLIT3, RAB11A, TCEAL9, GLUL, SRSF2, ELP3, DACT1, RALGAPA2, NTRK3, FBLN1, ZBTB38, DDX21, PAK3, TMEM101, TFE3, ABCA9, GZMK, AFMID, CNN1, LHFPL3, GPRC5B, ATP2C1, TRIM65, PHKA2, SH2D1A, CST7, PKD1L2, LRRC49, MMP19, CD69, SLA2, MLEC, SULF2, DCHS1, CA5B, ITGAD, RIOX2, DCN, CCN2, RBM4B, CLMP, DOCK8, SIDT2, ALDH2, MT1X, MRAS, IGFBP7, ZNF704, COL6A1, IRS1, MDK, FERMT2, SOX5, MACROH2A1, MYL11, CFLAR, LAMA4, TLNRD1, BIRC3, SYT11, FKBP5, SLAIN1, APOBEC3G, LYSMD2, PHF19, IPCEF1, ETS1, CCL8, SCNN1A, ITGAX, CRMP1, NKG7, GBP5, ARHGAP9, STK3, PARD6G, HGD, MYO1F, ARAP1, NFKBIE, CAB39, GABRQ, RNF13, RBBP6, TYROBP, STON1, CHST1, OGDHL, MRPS11, CDH11, ITGAV, IL20RA, SORL1, GAA, ARHGEF6, HES6, GPSM1, CDKN1C, BLOC1S6, CTSB, ATP6V1C2, CA11, TBL1X, ZNF552, RIN2, GAB2, ZFTA, CAPRIN1, REN, ABHD17B, MOGAT1, TSPAN33, MBNL1, CILP, THOC5, IP6K3, LRIG1, FASLG, CARD11, NRP1, SLC26A2, ANKRD6, TPST1, ASB8, PHF8, PCDHB7, DPYSL3, TANK, FGR, EPB41, SLC60A1, SNX9, HERPUD2, ZNF589, METTL14, CXCL13, SIGLEC9, COX6C, CSRP1, ARSL, FXYD3, PRL, RNF24, RPS6KA3, LIPH, CTAGE4, ABI3, CPXM1, C1QTNF6, CALCOCO2, F11R, AK4, ATL3, PCMTD2, PHLDB1, GLIPR2, GCNT4, ITGB5, ZNF250, MYH10, ELN, SARAF, STMN2, CDHR1, PIK3R1, DPY19L1, PHACTR2, SPINDOC, GIMAP7, BRINP1, LIMCH1, MOAP1, TMC4, CCL3, EPB41L5, PLAC9, OXCT1, KPNB1, EPAS1, CKLF, CMTM1, ERRFI1, GIMAP6, LMCD1, STAT4, C11orf96, LPL, ASPHD2, PDLIM4, FNBP1L, RECQL5, C9orf72, GAS1, COL1A2, GAS7, C1orf21, KIAA1614, SH3BP5, GPR18, RGS20, SPX, H4C15, CSF3R, ICA1, EXOSC7, USP53, THBS1, SREK1IP1, LDHA
Column: mmc3.xlsx-Sheet1-Unnamed_28

Paper: PMC12359188 (part 1 of 6)
